Gene lists read by software from the paper's tables and supplementary files (Rummagene). Names were converted to human gene symbols, whatever the organism studied; row order is not kept.

Genes (21): SQLE, YME1L1, NRBP2, TRIM24, ANKRD10, FST, FAM114A2, DEK, PABPC1, CSNK2A2, BCL9, ADAT1, ESD, IL6ST, CALU, EXOSC4, PPIE, IMPDH1, BCAR1, NCOA2, AKAP11
Column: NIHMS1687926-supplement-Supplemental_Table_3.xlsx-B_CMAP_analysis-HGNCsymbol
Caption: the results of these integrative multi-omics analytic approaches are provided (Table 1; Figures S2E–S2G; **Table S3**)

Genes (2124): MDN1, CRTC3, TRIP10, FKBP5, CPNE1, GOLIM4, DEFB127, TYW3, HSPG2, CHGA, HSD17B7, PKM, ARHGAP21, FARSB, APOA1, RPL8, WT1, CCDC186, MRPL23, EIF5AL1, MMS19, C9, CWF19L1, ETFA, CLC, TGM3, MYH14, IFI35, GCA, PSMD5, ZNF701, TBCD, COPG1, FTO, RFX2, MYOM1, TEP1, TMPO, PPP1CC, SPATA18, XIAP, WIPI2, MGRN1, PMF1, MMP2, IRX5, ITGBL1, WDR74, IPO4, LSS, AKR1C3, HEBP1, COG7, USP34, PNPO, PLEKHO2, F13B, GTF3C3, POTEE, PLCB4, MTAP, RPSA, HDGF, CCL14, TCF20, TTC17, SLC30A9, H1-2, OAS3, AIP, CHCHD3, PLIN4, PSD4, SPARCL1, HYLS1, SPECC1, COX6B1, HGS, SNTA1, TXNDC5, WDR1, CERS4, C1QTNF6, AGT, RLIG1, NOSTRIN, LMAN1, TNFRSF10A, AEBP1, ACTN4, GLYATL2, EARS2, CES1, FKBP4, SERPINA5, CCT8, METTL13, XPO4, GC, MTHFSD, AGRN, FASTKD4, TENM2, TPSB2, MMAB, FRZB, LAMB1, ELAPOR1, CPOX, TUBAL3, PRP4K, NSL1, SLC16A1, TMX4, OXCT1, RBP5, PBK, HEATR1, ANXA3, CFH, ELL2, CKAP5, RAB11B, ALCAM, MRPL3, NSUN2, POF1B, SVIL, MAVS, ADGRF4, UBB, CYP4F11, NCOA1, TOP3B, TAF3, ABRAXAS1, BYSL, UGGT1, COL6A5, CDC42BPA, NHERF1, GOLGA3, VASP, SHARPIN, PELP1, FYTTD1, RUSC1, HPGDS, L3MBTL3, GNPAT, SIPA1L3, GPX8, BCAM, ARHGAP35, ANXA4, KRT19, XPNPEP3, HGFAC, CKMT1A, PNO1, IRF3, GANAB, PTBP1, POLG, MYH11, CISD3, SERBP1, GGA2, NAV1, PIP, PPP6R3, IGLL5, SSRP1, PTGES2, DEPTOR, DMAC2, CLPB, SFPQ, GSTO1, GPD1L, DNAH10, NHSL3, SERPINB1, FBXO22, ACAT2, PIH1D1, MYO18A, CIB4, PALM2AKAP2, GART, CEMIP2, ACTG2, UBN1, BASP1, MFAP4, ARHGAP1, WNK1, PGM2, CHD4, GUSB, SCFD1, CSN1S1, SLC4A1AP, ARL2, OASL, ITGA6, PLXNB2, TSKU, PTPRS, AKR1A1, S100A16, PDZD7, ZPR1, POR, SEPHS1, P4HB, ITPA, POTEJ, PSTPIP2, HSD17B4, TRAP1, COL4A2, KARS1, ALB, NAV2, TES, ICAM1, C8A, GTPBP4, UQCC3, CALB2, CHUK, TARBP1, ZZEF1, EPN1, TBC1D4, SULT2B1, RPA2, TAS2R4, PDE12, NOP10, NDUFA6, ARPC1B, RIGI, RIOK2, TPP1, GSTM3, TTR, PON2, BSDC1, IDH2, MYLK, ZNF852, CTSD, PCMT1, BIN2, RPAP1, EGFR, KTN1, KIAA0586, OVCH2, UQCRC2, ACTG1, GLRX3, COMT, TAPBPL, WARS2, TTC21B, HNRNPAB, UBA2, HSPH1, THBS1, ALDH4A1, GNB1L, TBC1D25, EHBP1L1, TACSTD2, ITGA2, MYH9, ACTN1, USP24, FAM120B, ACTR3, ARFGAP3, H1-6, JMJD1C, BKGD, AVL9, TXLNA, PLS3, FBXO6, ARHGAP29, TCF25, AMACR, TCP11L1, MUC1, NAT9, VCAN, RAB13, YTHDC2, NUBP2, DGCR2, ZNF239, ALDH1A3, TRAPPC5, PBXIP1, YTHDF1, HR, AKAP10, ITIH1, HNMT, MDH2, VRK2, ALDH7A1, USP36, KHSRP, PARP9, ARHGAP5, ALDH1L1, DHX37, ALDH6A1, PPID, PDLIM5, ARHGDIB, TOR1AIP2, ACOX3, ICAM3, STOM, FUCA2, PGLS, ERLIN1, RAB17, TRAF3IP3, EXD2, GM2A, KLC2, ESYT2, APRT, HSPA6, SYNE2, CARS1, TTI1, WAPL, ADA, SDCBP, DTX3L, COL5A1, AKR7A3, OPLAH, MFGE8, DNAJC10, ACTL6A, ALOX15B, FKBP15, SERPINA1, MSH6, ITGB3, FEZ2, FHL1, GPN2, DIS3, PARVA, OPA1, GOLGA2, COBLL1, ENPP1, KIF20B, SUPT16H, ZNFX1, CYP20A1, PLA2G7, ATP6V1B2, SORD, CAVIN1, ENPEP, TCOF1, HRG, SUN2, HRAS, TUBB1, LRPPRC, NID1, AMBP, MRC2, SEPTIN9, CAMKK1, CEP89, ACADSB, TRIM17, TM9SF2, MAP7, TNC, CTDP1, UBR4, YBX2, AHNAK2, LIMCH1, C5orf22, C6, PSMC3, RYR2, LONRF2, NKX1-1, FAT1, TTLL2, ABCD4, RCC1, CCAR1, LTV1, PRCP, FLNA, ZFR, NHP2, ITIH2, FLNC, CMPK1, F13A1, CCT5, IARS2, CPN2, SYTL4, TTLL12, RABGGTA, CHI3L2, FGA, EXOSC5, NDUFV3, PML, UBE2V1, DYNC2LI1, FAM114A2, GSTM2, RIC1, MRNIP, RALY, PYM1, OSBPL10, MX1, FAM110C, KRT8, PLXNC1, ACO2, SOD3, INTS8, PPIB, DTNBP1, NDUFB9, SUN1, SSC5D, CANX, TARS3, PRR15, ACTB, MVK, CFAP97, FOXD2, CD40, S100A6, ATXN3, TXLNB, COCH, ADGRF5, EIF3G, PMPCB, ARHGEF7, AZU1, POLRMT, COQ3, XPC, MCCC1, PRCC, CEP57, PARP10, FIZ1, CBR3, SBSPON, CLUH, THRAP3, CLIC4, FKBP9, FECH, UAP1L1, PAICS, TDP1, HSP90AB1, KLHL40, NOC3L, GNL3, SERPINH1, MRPS11, TBC1D5, LMOD1, PPP5C, CBR1, ZFP42, C1orf159, CALML5, NSMAF, CKB, PDCD6IP, YWHAG, DLGAP5, COQ8B, PDHA1, USP10, HDHD3, RNF181, RRP15, PXN, ETFB, SDR39U1, FRK, HAAO, COL6A6, C1orf116, SYNE1, CERS5, FCGBP, SYNRG, ADGRE1, SLC3A2, BCAT2, BLVRA, NADSYN1, VMA12, ABHD11, F11, SLC44A2, ANKRD16, THOC5, TMEM128, C5, TMEM109, CCT6A, ZNF418, COG5, SERPINB8, PACSIN2, FOXA1, DSP, HBS1L, LYSMD2, ITPKB, ADAMTSL1, SNCG, CST5, SORT1, PPFIBP1, TDRKH, ATIC, NDUFA10, SCRN1, PARP1, ABHD10, ADGRE5, CCDC88C, HS1BP3, NOL11, PRRC2C, PPIC, PDLIM2, DDX46, CAPN2, MIDEAS, DENND2B, SERPINF1, EBNA1BP2, ERRFI1, PNPLA2, SYNPO2, QDPR, PTK7, ELP2, MATN2, TJP1, PMVK, INCENP, MCEE, PALM, ADO, TRIM36, ENOPH1, CSRP1, CBX5, RANBP3, CARMIL1, RRP7A, AGL, EIF3J, GRID1, OGA, HIBCH, GPCPD1, LUM, ASB13, CTU2, AHNAK, CEP152, SPHK1, HMGXB4, HNRNPM, NIBAN1, VPS37C, HPX, UQCRHL, IRF6, CTSB, DRC7, ZBP1, APIP, COL6A1, FUBP3, GTF2F1, SFT2D3, TRIM49, GBP2, MTMR6, HNRNPUL2, NLN, BIN1, TAF4, KLRG2, MRM3, PSMD9, LRP11, DSC3, AOC3, POLB, WDR4, MCM7, GYG1, SPATS2L, STING1, VCL, DDX31, MRPL30, CASP6, COQ6, MYO1G, TPD52, TRIM28, SLC27A4, BCLAF1, SAMM50, ATP5F1A, PNPT1, GPD1, CWC22, SLC38A1, NUBP1, STX17, EIF4G3, WDR18, POLR1B, DTX2, PRELP, RAD23A, EPN2, SEPTIN4, COQ9, SLC16A12, DSTYK, ZMIZ2, NUMA1, HACL2, BDH2, NUDT19, ZFP62, CALCOCO1, GATM, CCT2, ENPP5, SIGIRR, SAA2, PGM1, C1S, GSS, VAV2, LTF, LYPLA1, COL5A3, ORM2, JPT2, DPYSL3, WDFY4, PCBP1, POLR1G, ELOVL1, P3H4, RREB1, EEF1D, RPP38, RAI14, IQGAP1, ARHGEF37, EXOC2, BNIPL, ARVCF, CA1, CEP164, REPS1, NDRG1, LYPLA2, PPM1F, NMI, STRAP, PTGFRN, ATXN1, TP53RK, NPC1, HOMER3, EVL, PES1, RASAL1, EMC1, TOPBP1, TTI2, IDH1, ALDH1B1, STK10, AP3B1, LRP5, GRIPAP1, H2BC18, NUP133, PEPD, SLC25A3, FBXW8, CC2D1A, NAT1, PDXK, PSAP, PELO, S100A13, PMS2, PDXDC1, MRPS28, PURG, CLIC6, ARHGEF11, MAN2B2, KRT6B, NUCB1, CCND3, CAPN7, CCDC117, SART1, SRSF9, EIF4G1, IBA57, ANKIB1, EFL1, DDRGK1, GANC, MUC16, ME2, TLR2, SVEP1, ATP5F1B, CKAP4, GSTA5, SCFD2, NOMO1, CDH11, ARHGEF40, DLG3, CLCNKB, HLA-DQA1, APOH, B3GLCT, TMEM70, GIMAP4, DST, PSMB3, FARP1, NQO1, HNRNPR, CLU, ZNF12, GSTA1, LONP1, SEC23A, DDX42, DCTN4, MOGS, GCAT, GIP, HAGH, DARS2, TSNARE1, SART3, PTPN12, CCDC8, LDAF1, PIP4K2A, TRIP6, STAB1, SLK, XDH, HPS4, PNP, PODN, DNM1L, IRS4, SCGB1D2, CAVIN3, CHIT1, NCF2, NIPSNAP3A, UGDH, AKR1B1, COQ5, CCT3, EIF2S2, LCMT1, TIMM13, LACTB, A1BG, AIF1L, GOT2, SPAG1, STARD8, FBXO2, GSN, EIF3F, SHROOM3, ANXA11, NTAQ1, TGFB1, RETSAT, ACTC1, ISOC1, PCYT1A, DNAAF2, CDV3, PTPA, CD276, CLTC, PREP, TRIM65, TARS1, OGFR, XRCC5, RBM47, AURKB, WDR44, ATP5PO, SEC63, ZXDC, H6PD, ZYX, TSEN15, RBM14, HNRNPL, STEAP4, TRRAP, RMDN1, LSR, RABL6, PGR, SUCLA2, OGDH, RSF1, LETM1, PLEC, TP53, AARS1, ACBD3, HPS1, GTF2H1, RBM19, AHDC1, CPB1, HECTD3, F2, PPP2R1B, DAPK1, MRPL9, DDX18, DFFA, BRD4, PIWIL2, AFDN, SMCHD1, GPC4, MGMT, ATXN2L, VTA1, AP3D1, SHROOM2, ATG12, DYNC1I2, KRT1, AHSP, AKAP5, SPTBN1, ATG2A, EIF2AK4, ARPC1A, BST1, SRA1, CORO7, IGFBP7, HK3, NAGK, USP38, IL15RA, LAMP3, LGALS1, WRAP53, APPL1, NES, SNAP29, APLF, UNC45A, NDUFS1, GLMP, CAST, USP42, PGLYRP2, SPATA20, EEF1A1, COX5B, XRN2, ALDOA, RARS1, PSMD11, NUP153, LSM14A, ELF1, DDX19B, NEK9, RGS11, RIF1, MCAM, PDIA5, SCIN, ERAP1, PSMD2, DIDO1, RNF114, LYPD5, SPTAN1, FYB1, RBM28, SQSTM1, SURF6, MRTFA, BCAS4, POFUT1, MTCL2, SCARB2, SLU7, FLVCR1, YBX3, NNT, DDX27, CD44, KPNA3, RTF2, CRISP3, IMPDH1, CEP44, EPRS1, DR1, ZNF638, CAPS, GRM8, DEGS2, PLIN3, PHPT1, SEC23B, LSG1, MAP1B, TGM2, NT5C2, LBR, B4GAT1, ALDOC, RBM15, PKP3, GOLPH3L, PARVB, KDM3A, LAD1, ACTBL2, DMTN, MKI67, FABP7, VPS13C, PARP14, EEF2, SMOC2, VPS33B, FERMT2, TPO, TFRC, EIF2AK3, RPRD1B, CCDC124, AK2, DPP7, ABCC11, MTG1, BCAP31, CNBP, CCS, ARHGEF17, TGOLN2, GAK, ACAA1, TMEM106B, THBS2, IMPA1, EVPL, PMPCA, TAOK3, CYBRD1, H2AC7, ERMP1, GGH, MDH1, ARHGDIA, NME1, MT1F, SLC67A1, FBLIM1, LAMC1, HCFC1, HNRNPA1L2, AACS, KLC4, RNH1, ATL2, ARHGAP25, SIRT5, CSTA, RTN3, THNSL1, DSC2, UNC13D, PSMD4, MRPL12, GLS, EPHX1, PIR, PMM2, MSH3, PIK3AP1, CEP250, WDR91, IARS1, DNAJA1, WASHC2A, PATL1, ARHGEF16, FASTKD5, PDLIM7, PLSCR4, RPL13, PBX3, ACSS1, GLO1, PPIL3, CRYZ, PRDX3, PGM2L1, AKT1S1, GPLD1, HNRNPH1, ODR4, AHR, GLA, MTDH, TEX264, NAAA, MTHFD1, PDZRN3, TSPYL5, ASAH1, DPT, THUMPD3, SCEL, TPR, ADAM15, LRRC25, CAMKK2, ORC4, FGG, ZGPAT, SCLY, DOCK7, LAMB2, RRP8, AKAP12, ADH1B, MYBBP1A, LRTOMT, LLGL2, CRB2, ANKS4B, PI3, LRRC15, TTN, CPT2, NT5DC1, IL16, IRAK4, PDIA6, CASP7, GRPEL1, ACLY, EHHADH, ZMYM3, STXBP5, CHLSN, UQCRC1, PDCD4, SRRD, WASHC4, PDCL3, MCMBP, RTN1, PPP1R12A, CYB5R2, HEATR5A, COL28A1, ACE, TCEAL3, FUCA1, SPOUT1, PIGR, KRI1, MANBA, DDX24, DHRS7, GPR78, EPS8L1, PHC1, SH3PXD2B, CPS1, CAPZA1, PGAM4, ARHGAP12, NOP14, IFIH1, SCPEP1, TMEM43, TAF15, OR8K5, PSMD13, POTEI, BCL2L13, HSPA9, SULT1A1, ZNF585B, PAX3, POSTN, CCDC91, MMP8, F12, NAALADL2, TRIOBP, IRF2BP2, PRKACA, CLIP1, ADPGK, PUS3, PRKCSH, IGFALS, CD200, LYRM4, DAP, MYL6, AKAP13, GRHPR, SERPINB9, MTUS1, IKBIP, GEMIN4, MZT2A, CAPN9, FASN, TBC1D10A, FLII, ADAM17, ITIH4, ITIH5, CENPC, FTSJ3, GLG1, TFF1, UTP20, ABCA12, MVP, MYO1D, FN3KRP, HSBP1, CTSS, ATPAF1, EEF1B2, MINK1, IST1, MAD1L1, U2AF2, PLBD1, KLC3, LAMA5, CTNNB1, CCDC134, ALDH2, GALNT2, KRT23, PDCD11, KIF21A, MICAL1, CYFIP1, COG1, MCM3, MEGF6, PODXL, HTRA1, KRT16, GAA, DKK3, HSPA4, LRRFIP1, EIF3H, GORASP2, THG1L, NADK, WASHC1, NOS2, DLAT, KLHDC4, ENPP6, GBP1, DGLUCY, IDH3A, GLDC, RBSN, ENOSF1, DDX59, ACTR5, RAD18, SAFB, WDR45B, SEH1L, SLC25A13, CTC1, BCAS1, TJP2, ATF7IP, RTN4, NDUFAF1, AP2A1, SERPING1, ACAA2, APOBR, APOL1, CFAP20, KYNU, CRIP1, RCN3, ANXA6, FGB, MACROD2, APOE, CROT, CAP2, MCM4, CHID1, HBB, PCTP, GCSH, SLC25A22, C4BPA, BOD1L1, TMA16, NKRF, DSG2, PSEN1, BPNT1, COBL, MOS, NEK7, SFRP2, DAPL1, M6PR, MTARC1, YLPM1, ITIH3, PANK4, HNRNPH3, RPS7, GPD2, OLA1, STEAP1B, IGBP1, MTA2, COL11A1, CYP2A7, PCMTD1, TBL1XR1, NAXD, RUFY4, PZP, NUP155, APBB2, LDLRAP1, CD2BP2, ACAN, POLQ, CLCNKA, TSFM, ASCC3, APOA4, RANBP2, UBASH3B, TMEM263, PDIA4, UCHL1, CALCOCO2, ATP23, FNDC1, ASCC1, CNOT12, BAG3, UFSP1, GTPBP10, SDHB, RBM8A, MS4A4A, ERP44, ASNS, ATP2A2, CGAS, IWS1, LMCD1, MYO9B, LRP2, NLRP2, ATP5MF-PTCD1, GOLGA8H, NUP93, ZNF830, KRT17, MT1E, KLKB1, AGAP1, GRWD1, ADD1, SDAD1, CDC37, BPIFB1, MMRN2, S100A7A, TOR1AIP1, RNF213, LRRC41, DDB2, LDHA, ZC3H4, ACSBG1, HLA-DQB1, NTPCR, TMOD3, TSR1, SENP8, SUGP2, OMD, FIG4, GSDME, LCP1, KRT79, ACSL1, AKR1B15, TSEN2, LSM14B, CEP350, RECQL, TBC1D1, COL6A2, TBC1D13, PLOD3, SLC1A5, MRI1, GPI, GPC6, AFTPH, APEX1, FAM221A, EIF4B, COL10A1, TXNRD2, TP53BP2, EFHD1, AP2B1, BANF2, RPLP2, CUL4A, COL1A2, LRG1, ARSD, NID2, WDR25, BCAT1, MAPRE2, SPTB, IVL, ZC3HAV1, SNCA, SEC31A, DES, ECHS1, CCDC93, CYTIP, MEAK7, DIABLO, VPS25, SCRN3, LYZ, TRMT10C, COPB1, ARHGEF6, TIMELESS, MRPL10, DLST, PIGQ, CD207, TUBA8, PLEKHG3, CAPG, NASP, KIF5B, GCFC2, TIMM44, C1QA, EGLN1, SORBS3, GLRX, BMP1, DHRS4, KANK4, ATP6V1B1, MACC1, SNX30, MRPS31, ADGRV1, STIP1, TUBB2B, MRPS27, VWA8, ZNF28, CEBPZ, CHCHD6, RFC4, DNAH6, ZNF24, HPR, SERPINB5, PLIN5, DAGLB, KCNT1, IK, TPM4, WDR81, SMS, INTS1, GOLGA4, DNAJC17, INF2, ZNF281, CLNS1A, EXOSC6, CIAPIN1, EML2, UBA52, IRF7, ARSB, GAMT, ISG20, PLCG1, CPA3, HMGN1, MYO5C, ECI2, EPS8L2, MRPL53, NCOA7, SDHA, DCTPP1, CUX1, NCAPG2, FETUB, ANHX, SRRM2, PRRC2B, NSFL1C, NDUFA7, SLC25A26, CELSR2, ZNHIT2, SIL1, GPX1, RAB11FIP1, VEZT, ARMC8, UBE2M, RABEP1, GLOD4, PLCG2, HNRNPA1, GGA1, ERBB4, RPAIN, GTPBP3, ITGA4, PABPC1, MIA2, MPRIP, FKBP8, IRF2BP1, ABAT, KLHL33, TAF5, STK11IP, DDX11, ENO1, LIMS1, SEC16A, S100A7, ABCA1, HAUS7, ACADS, SASH1, HBM, NUDT6, BBX, CXCL6, DAPK3, SERPINA7, NDUFV1, CAVIN2, TRIR, TRIM25, THNSL2, DNAAF5, ERBB2, GMPR2, CPSF1, GOSR1, CRELD2, COLGALT2, RPS6KA1, IGHMBP2, PPP2R5D, CYBA, ACOT1, ZNF592, TYSND1, CEP131, LRP1, DDX39A, GRAP2, CHGB, NUP210, CYB5A, RCN1, PCYOX1, XIRP1, TRIM22, CYB5R3, SUGP1, PYGB, ERI1, LUZP1, GATD3, RRP36, CARS2, RINL, SPNS1, LRPAP1, DBI, DPP3, EIF2B5, BIRC5, MSMB, COPA, UHRF2, SMC5, PFKM, NUDCD1, STRN4, TTC1, NCAPD2, DUS3L, AFG2B, DDX60, RPL13A, RO60, MACF1, TXNDC17, DBNL, ADAM28, CORO2B, C1QBP, COL15A1, RPL7, ZNF57, EHD4, ANXA1, PIWIL1, ITGAX, DNTTIP2, TRIM64, HEXD, DISP2, HEXA, CAND2, PITRM1, SMARCAD1, GCC1, CGNL1, KRT6C, SAA2-SAA4, LIPE, LMO7, NOM1, SWAP70, RBP1, CD1E, GSTP1, COX5A, CALD1, CEP192, LPCAT1, URB2, DNMT1, MS4A13, SBDS, MXRA5, SERPINA10, RETREG2, MCUR1, PABIR1, SEC23IP, EEF1A2, TSPO, VWCE, ZNF814, IFT140, CALU, MCM5, NANS, CHDH, TCP1, AP3S1, DENND4C, PALLD, ACOX1, H2BC21, MBOAT2, IL6ST, NCOR2, CBR4, CYB5R1, PLOD2, HYOU1, PPP4R1, MATN4, NCBP1, NAE1, TBC1D2B, NOLC1, PFKL, DNPEP, FDXR, FAM114A1, PLIN1, PTGR1, NUDCD3, IFITM2, RRP1B, SERPINC1, NOP56, SFRP4, MMP3, PGAM1, SNRNP200, SIRT3, THUMPD1, SFN, ATP5MF, SAA1, CACNA2D2, EPHX2, RAB14, COL8A2, SH3BGR, GSDMD, COL5A2, HNRNPDL, PNPLA8, ECM1, USP40, CA3, PYGL, EPB41L2, RNF34, CLTCL1, PCNT, HSP90B1, LAGE3, PCOLCE, DCN, VPS53, DMAC1, DDX20, ARHGAP18, FAAP100, COPE, PPT1, BLVRB, BICDL2, ELP1, THEMIS2, KLHDC10, TRUB1, ARHGEF18, NUP62, CLTA, DNMBP, MAP4, PDLIM3, MYO1C, SLFN5, ARHGAP45, CRTC2, NOPCHAP1, SUCLG2, PACSIN3, OLFML1, LPP, DPYSL2, IFI16, TRIM16, HBD, PTK2B, MAST4, PWP2, BMS1, PIEZO1, LIMA1, UQCR10, TKT, TRAPPC9, TNFRSF10D, DDHD2, MAP1S, KRT76, ZNF185, IFITM3, FN1, MISP, AKR7A2, RPS6KA3, BACH1, CLEC3A, MRPS2, TASOR, ZFYVE19, EP300, MMUT, FUBP1, UBA1, CD163, RBM33, CYB5R4, EPS15, TRAF3IP2, LGALS9, SLC7A6OS, C17orf75, SETD2, SKA1, TUBB3, SERPINB10, RAI1, GSTZ1, MELTF, ZNF628, NCK1, CSTF2T, MUC6, SMC6, PPP6R2, KDM4A, RGPD3, KRT77, ENO3, REEP5, FAF1, S100A2, PLPBP, RPA1, TRIP11, RPL3, CORO1B, C18orf63, ALDH18A1, ALDH1L2, GRHL1, PGM3, ERCC2, HSPA4L, EIF3K, CSNK2A1, COL6A3, VCP, PPP1R12C, LGALS3BP, SYNCRIP, PIEZO2, ALDH5A1, LSP1, TACC2, CDKN2A, TOR1A, UBA6, NARS2, RBFA, DYNC1LI1, SHMT2, DNAJC9, C1RL, HYPK, ENPP2, CRACD, AP5B1, HYI, SND1, TRARG1, SELENBP1, TRIM33, TELO2, THBS3, CHTF18, CALR, UBP1, FAR1, ATG16L1, SLC26A2, SPEN, ACOT11, MRPS34, SACK1F, ILF2, COPRS, HCN2, SKA3, RAB3GAP1, SCAF4, UQCRH, ANXA2, TKFC, SMTN, WARS1, PI4K2B, SERPINB6, KLK14, TGFBI, ZHX3, VPS8, C1QTNF1, ADCY9, MRPL46, LANCL2, LGALS3, TTLL5, ILF3, RPS21, UBE4B, ESD, EIF3D, ECH1, COG4, RNASEL, TLN1, KRT7, LTBP2, CAPN1, UFD1, WWTR1, S100A11, PSMF1, AK1, PDLIM1, PARP4, PPCDC, STAT6, USP18, MRPL37, FNTA, IFI44L, TAGLN2, MAF1, PDLIM4, SP110, COL18A1, ANKRD27, CTSG, STAU2, GUK1, LMBRD1, HMGN5, SRP14, TMED5, TPI1, BABAM2, HSD17B1, NWD1, NFIX, CLEC3B, TG, ZNF860, ADAR, PLOD1, IFI30, PCCB, MTHFS, GFM1, ALDH9A1, HSDL2, COL2A1, HTATIP2, PUDP, DCTN3, DAB2, FOXJ3, AKAP9, SPR, FBLN2, FGL2, SMC3, DARS1, CLCA2, CD14, PSMB4, CNDP2, C1D, APOD, VMAC, ACO1, HEPACAM, MYH10, G6PD, ITGAM, VWA1, CSPG4, HADHA, UBE2C, GOLM1, ANKLE2, FMO3, BPI, RD3, ABI1, CKAP2, ACSF3, PAPLN, LMAN2, SLC35F6, NAPRT, EPB41L3, RFTN1, ARHGEF12, ECE2, DCPH1, NFXL1, NIBAN2, ASCC2, MAT2B, TPSAB1, IFIT2, TALDO1, COQ7, DLGAP4, FHL2, DNAJC13, CTNND1, SP100, SDSL, TNNI2, SCRN2, GP2, PPA2, CDKN1B, CPPED1, FREM3, PBLD, FAM193B, LBP, HINT3, NAPG, NQO2, PTPN6, PRMT1, UBQLN4, RHOT2, DCTN1, CPA4, MMP9, CRYBG1, COL14A1, POLE4, WNK4, PDZK1, SMARCA5, MYO6, EIF5B, RIOX2, MARCHF7, EIF3B, RDH13, RAB5C, LRBA, HMCN1, LHPP, CD109, TYK2, DNAJC3, C7, MTA1, NDUFS3, HNRNPF, IMMT, PLSCR3, PYCR3, URI1, NPAP1, NRDC, RPH3A, TYMP, HRNR, TBCA, COL12A1, TMEM102, CGN, USP47, NPEPL1, SLC35G3, CTBP2, ROCK2, CACNA1C, RAPSN, GOLGB1, RNASET2, LRRC1, ATAD3A, LOXL1, SPTLC2, PWP1, KNG1, EIF2A, CPT1A, RBP4, SNX9, TIGD6, DHX9, MLPH, GBF1, C3, CASP1, BICRA, KRT6A, ANPEP, CRYL1, LTN1, TSG101, FYCO1, DOCK3, CCDC12, UBXN1, TANC1, LGALS8, CD9, MAN2B1, CDA, SYTL1, DLG1, NHLRC2, EPB41, PDE5A, GET3, PDGFD, ZNF496, EPCAM, TNN, ZC3H13, FLNB, UQCRFS1, GYG2, FUT6, QSER1, GDPGP1, ISG15, NHERF2, NHSL1, FABP5, CPVL, VGLL4, GOLGA8K, RABEPK, CRACR2B, TNS1, PCCA, PLG, PFAS, THOP1, HLA-DRB5, PYROXD1, MT1X, FMR1NB
Column: NIHMS1687926-supplement-Supplemental_Table_3.xlsx-D_Variant_peptides-Unnamed_139
Caption: the results of these integrative multi-omics analytic approaches are provided (Table 1; Figures S2E–S2G; **Table S3**)

Genes (756): PCNX3, PICALM, RPL11, PTPN1, CENPV, PPP4R2, PTPN18, USP9X, AKAP13, SEC61B, CIB1, HBA1, PCSK4, CAST, SH3PXD2A, TDRD12, LDHAL6A, EVPL, TPX2, ANKRD17, FAM169A, CARTPT, IPO4, DCPS, IMMT, S100A11, TLE5, MTSS2, APPL1, SERF1A, NASP, USP24, PBRM1, PDCD6, LRPPRC, PLIN1, SF3B2, KRT1, ERGIC2, RSF1, PILRB, ANK3, NID2, CENPE, STAG2, MAP2, OXA1L, EGR3, NCKAP1, CSTF1, MTM1, EBNA1BP2, CCAR2, MCOLN1, ACAT1, DPP7, ZNF302, AVEN, FBLN2, NHLRC3, EFEMP1, PUM1, ARHGAP17, SYNPO2, ACSM3, ACTA2, MECP2, PPIH, TAL1, BCAS1, MICU1, MAGI3, PMP22, KHSRP, RPLP1, MLST8, ACTG1, ANXA4, KPNA2, COL14A1, IGBP1, AKR1C1, PLEKHS1, PALLD, SON, ZNF544, PIAS1, SRP14, LMNA, CEP20, VASH1, TCIRG1, RPL14, BRD3, DCAF10, PPM1A, NIT1, CCT6A, PCLO, ZNF638, HACE1, SLC4A11, FBXO38, MPRIP, GOLGA2, VAT1, HDAC1, RPL23, PPP4C, ECM1, EIF3B, FAM114A1, UXT, CANX, SCFD1, AFMID, EPN2, PAPOLA, THSD4, ENAH, ZNF713, NFIX, EPB41L1, PDAP1, EIF3C, AKAP7, HSD11B1L, ATXN2L, MBTPS2, COL1A2, CD74, NCOR2, AK5, RPSA, UBA3, TGFBI, FCSK, HNRNPC, LRRC45, CIT, PLAAT4, CRACR2A, SERPINH1, TM9SF4, HARS2, MFGE8, PAXBP1, DRC4, SRRM1, VEZF1, NDUFA7, TMEM151B, RTCA, PCK2, MYOF, TSTD1, YWHAQ, LAMB4, REPS2, IRF2BP2, TMPO, PLEC, METTL13, CHIA, SOD2, SHARPIN, MRE11, NDUFS1, ESRP1, PML, YLPM1, NUB1, CACYBP, HNRNPA0, MACF1, SUN1, KIF4A, ARFIP2, FKBP3, TIMM9, RPS12, FKBP10, PRRC2B, STK10, ELN, ISCA2, SEC31A, NUP98, BCR, HMGN5, NOLC1, TCN2, GOLGB1, NKX2-2, SLC9A7, SEC16A, SMARCA2, SRCIN1, ILF3, SECISBP2, PTBP1, IGLL5, FMNL3, GIGYF2, FASN, ITGB4, GLYATL2, GATA3, PNKP, GAB1, SHANK2, MYCBP2, TRRAP, COL12A1, PLOD1, PRDX6, TXNRD2, GPI, TAF15, ENSA, LYPLAL1, MARVELD3, VCAM1, ATAD3B, ESYT2, RPL7A, SART3, KDM1B, CLTC, WDFY3, AKR1C3, KIF1B, RARS1, RBM34, MTREX, USP7, EXOC8, AKR1A1, EXOSC7, NPM1, GLIPR2, HNRNPM, UTP18, GPATCH4, PPA1, ST13, TTK, BAIAP2, MBNL2, METAP1, CAPNS1, EIF2S3, NOMO2, RPL13, ACTG2, ASAH1, IRF9, NEBL, CCT2, HAO2, RAB2A, CFDP1, FMNL2, C8G, MARCHF8, ZNF185, HSP90B1, TMSB10, CALD1, ARFGAP3, CHD4, UBAP2L, ENO1, EVL, PHF14, GOLGA3, LMNB1, BPTF, TMEM219, TMED9, STX17, SELENOO, CHI3L2, TNC, CLUH, PLIN3, EIF1, HUWE1, PLXNB2, PROSER3, IQGAP1, DNAJC10, OAT, DAB2IP, CC2D1A, VAX2, PPT1, NUDC, MACROD1, MBNL1, GSTP1, EIF3L, CFH, HNRNPA1, ZNF814, TSPYL5, SHC3, TUBB2B, NFIA, C1QBP, ADAMDEC1, MED12, NDUFV1, ASPHD1, IMPDH2, HNRNPA2B1, SMARCC2, TAGLN2, ROBO2, EIF2S2, NUP50, YME1L1, MADD, SPTAN1, GMPR2, HADHB, PLEKHA6, PSMC4, GAPDH, PRELP, RPS19, HPX, LSM14B, ANXA2, C1orf35, STK39, DAB2, YBX1, SLAIN2, ATXN2, SDCBP, MCM4, RAD17, RNF181, PPP2R2A, RPS13, ZFX, U2SURP, KIF13B, UBE2O, VWA5A, PDIA2, SLC2A4RG, SSB, CALU, CPB1, GSN, PRKCI, HSPE1-MOB4, TNK2, RCC2, SPINT2, LLGL2, ARFGAP2, NF2, ARRB1, NCOR1, BLTP1, PDGFRA, LAMB1, RIC8A, GPRC5C, GNB1, ZNF346, COL6A1, BCAP29, LRRC17, ACVRL1, DMBT1, PPP2R5A, RALY, SEC23IP, INF2, CHGB, ABCA6, UBR2, UBE2L3, GAS6, IDH2, ZNF579, TOM1, PRRC2C, TECR, HMCN1, MAGEC1, AK6, DIP2C, PARK7, UBQLN1, NUCLEOLIN, ARID1B, NAP1L1, FAM174A, BECN1, SF1, PARP14, CD82, NUDT7, GPC1, AHSA1, ANKS1A, LAMC2, ABI2, ANXA6, ITIH4, YWHAE, AIFM1, HAGH, MAN2B1, CASP10, PTPRE, EXD3, RBM8A, PTGES3L-AARSD1, COL6A3, FGA, HSPG2, CHCHD6, RBMS1, CTNND1, ERLEC1, VCAN, ZNF562, RBM3, RPLP2, NAPA, LSM14A, KGD4, PSMD1, PSMD4, SYCE1L, DST, CASP7, TERF2, LARP4B, KYAT1, MTDH, GRK2, HNRNPA3, SH3BGRL, MAN2A1, SKIC8, PLPPR2, SHMT1, ITPRID2, ZMYM2, MYO6, FNDC1, PLPBP, KDELR2, TCOF1, TLN1, ADIRF, KIF5B, TMEM141, DOCK6, AKAP9, DCTN6, BAG3, WASHC2A, NECTIN4, GSTK1, QRSL1, MVP, R3HDM1, DGCR6, SYNE2, KLC1, SCRN3, NPEPPS, PXN, NAGK, ANO1, HMGB2, NELFA, CKAP4, ATL2, PGLS, KRT8, IST1, USF2, ZC3H14, KRT18, TSC22D1, RABGAP1, UGGT1, SRPX2, CDPF1, CAD, CRTAP, PKP2, PSMD11, ISG15, MIDN, LAD1, KMT2C, CYB5R3, NBEAL2, ANKRD44, TPD52, ARFGAP1, MYL6B, MAP4, SF3B3, HAP1, NEXN, CCT5, CDH5, SRA1, SOAT1, VPS29, ABI1, MTFP1, ZNRD2, UCHL3, CEP192, PKNOX1, MTHFD1, USP40, ZNF135, NDUFB9, SRP68, PCOLCE, CEP44, IKBKB, MAGI1, ACTN4, TSNARE1, MYL6, SCP2, RABEP1, DSC2, MICAL1, NPEPL1, MYO5B, TEPSIN, CREBBP, RBCK1, FXR1, ATXN1, MYO1D, GALT, CDV3, EEF2, SSR1, FLNA, IRF2BPL, C11orf58, CASP8, HNRNPR, VCL, PPP1R12A, PDIA6, EPB41, TSPYL1, BPNT1, LMO7, NAA15, STRN3, MRTFB, WDR37, HTRA1, SLTM, PDLIM7, MMACHC, ALB, TRAF5, CLIC6, AHNAK, DOCK11, HSPBP1, SEC24C, ARHGAP32, AP1S2, NHERF1, TPM4, IGFBP4, POTEI, KIF16B, FBLIM1, HADHA, STOX1, TRIM28, CRTC2, PDIA4, MGA, CDC42BPB, KLC4, HYCC1, UAP1L1, CALR, TTC39C, RPN2, HRG, TMEM26, ACTR5, EIF3I, HAAO, POLD3, GALNT1, ALOX15B, NUDT9, PALM2AKAP2, LSP1, PDXDC1, SLC25A14, CGN, MTHFD2, LGALS1, WIZ, PPIL2, EPS8L1, LIPA, RABEPK, POLQ, MTMR11, VCP, LGALS9, VASP, RARRES1, MED25, NONO, TXNRD1, PHLDB1, NDRG1, UTRN, G6PD, CNOT10, PTPRA, SELENOS, HCFC1, MCM3, ARHGEF12, FERMT2, COL6A2, AP3D1, PCBP2, PFKL, ZAP70, AKAP12, CPNE2, UFM1, RBM33, HSPA9, CAMSAP3, PGK1, EMC8, TBC1D24, RPL10A, CDC37, SPAST, PTK2, SERBP1, EMSY, FAM120A, DIP2B, LASP1, ACTN1, PSIP1, HNRNPAB, PPP2R1A, COBL, LARP4, KRT7, HYOU1, PIGT, SNRPB, CEP350, PDCD4, EEF1D, PMEPA1, TRIOBP, ANXA5, CSTA, STON2, FSCN1, SIN3B, ATXN10, ZNF276, ERBB2, MINK1, KIAA1217, USP11, CASK, LZIC, HSDL2, INPP4B, EEF1A1, NHSL2, PRKCSH, UGDH, PGD, RALA, TCEAL4, BABAM2, AP3B1, GPX1, LONP2, ERCC6, ATP11A, ARFGEF3, INTS8, MATR3, SNX10, MAPRE1, CKMT1B, PHPT1, TTN, HMGN2, FABP7, POSTN, STIP1, SHLD2, EWSR1, XRCC6, SLC12A2, TANC2, TUBA3D, MYO18A, NUP153, HSPA12B, MACROH2A1, LARP7, RFX3, PAF1, RAB11FIP5, PEX26, SNU13, FUS, GLS, SLC6A2, TRIM29, FMR1, SORBS2, TUT7, FLNB, AACS, GARIN1B, PXDN, RGS14, YBEY, YARS1, S100A6, ARHGEF1, WDR11, PDCD6IP
Column: NIHMS1687926-supplement-Supplemental_Table_3.xlsx-E_Spliceforms-Unnamed_139
Caption: the results of these integrative multi-omics analytic approaches are provided (Table 1; Figures S2E–S2G; **Table S3**)

Paper: PMC8077737 (part 1 of 2)
